Paper: PMC3517548
Gene lists read by software from the paper's tables and supplementary files (Rummagene). Names were converted to human gene symbols, whatever the organism studied; row order is not kept.

Column: pone.0050709.s009.doc-0-Primer
Caption: human MMP (MMP-1, -2, -9, -13, -14, -15, -16) and TIMP genes (supplemental material, **Table S2**)  List of primers used for quantitative real time PCR reaction. (DOC)  Click here for additional data file
Genes (11): EEF1A1 MMP13 MMP14 MMP15 MMP16 MMP2 MMP9 RPS29 TIMP1 TIMP3 TIMP4
